Paper: PMC8685378
Gene lists read by software from the paper's tables and supplementary files (Rummagene). Names were converted to human gene symbols, whatever the organism studied; row order is not kept.

Column: fmed-08-745383.nxml--Unnamed_0
Caption: while no significant difference was observed between isolates with A+B+CDT- and those with A-B+CDT- (**Table 3**)  The antibiotic resistance of C. difficile isolates according to toxin typeMTZVANTGCCLICHLTEAMPLVXRFXFSAFDX
Genes (6): CLU TGM2 TNIP1 RFX1 BLTP1 FDX1
